Paper: PMC12505968
Gene lists read by software from the paper's tables and supplementary files (Rummagene). Names were converted to human gene symbols, whatever the organism studied; row order is not kept.

Column: mbio.01700-25.nxml-TABLE_4-Gene
Genes (58): MYL4 HK2 PREP VCP MT1F SCRG1 POLR2A EEF1B2 GSPT1 CAP2 SCGB1A1 H1-0 HEXA TIPRL MAP2K4 LORICRIN PRPF6 PGK1 MCM2 FECH ALDH18A1 CDK7 MRPS5 GLRX3 PRDX6 OTUD4 PFAS GNG2 KPNA6 RTCA TPI1 GARS1 FCHO2 TECTA MCM5 PPBP ACYP1 PIK3CD AHCY THOP1 PCMT1 PDCD5 MTOR ABCD1 CCL21 CCDC22 CD33 RPL11 CHM GSTM2 PSMD4 RABIF GSTO1 SEC24D THBS3 EPRS1 HSPA4L THBS4

Column: mbio.01700-25.nxml-TABLE_4-Gene_1
Genes (60): UFC1 FGGY VAT1L FAM111A PALM2AKAP2 MIX23 HSH2D MOB3A DNPEP BZW1 LAMTOR1 PPA1 NACA2 TAB1 HSPA12B EXT1 TBC1D2B EXOSC4 SCFD2 WDR3 SAR1B GET4 TNS3 LARS1 SIL1 SPRYD4 IPO11 PPP1R18 UTP15 NDUFAF4 SLMAP ZNF428 LPIN2 ST3GAL1 UBQLN2 CKAP5 ATP6V0A2 MYH2 CEP170 CNDP1 TMUB1 TMEM106B ASCC3 H1-10 GAL3ST4 DCUN1D1 GIGYF2 PARL SLC9A6 KPNB1 MRPL10 DAPK2 FN3K ESAM CRELD1 SARAF CADM1 SCUBE1 PECR MSRB1

Column: mbio.01700-25.nxml-TABLE_5-Assay
Genes (6): HSP90B1 BLOC1S2 FGR IL6ST UHRF2 VWA5A

Column: mbio.01700-25-s0005.csv--Unnamed_5
Genes (24): EPB41L2 RPS3A CTSK RPS12 CYP27A1 FLNB RPS18 RPS13 CYCS TXNDC5 FPR2 CSTB FPR1 HDLBP PTMS RPS5 ACO2 RPL12 TPM2 RPL5 CD53 STX11 MZB1 LRRC59

Column: mbio.01700-25-s0006.csv--Unnamed_4
Genes (2016): CRYZL1 CNPY4 TMCO5A DTNB THBS2 PPM1F CUZD1 MYL6B RAB10 PCDH7 VEGFB PFDN6 SIRPB1 HBEGF DNAJC21 IFNL1 CXCL5 PEPD LAIR1 CES1 ACTN4 GP6 C1QTNF9 PYDC1 BAX PIKFYVE PPP1R9B MED21 SERPINF1 SAT1 CTSO INSL4 CD40 AKR1B1 SERPINB8 CST1 HEXIM1 EPO CCDC28A CCDC80 IGFBP4 FBP1 CRELD2 APOH ANKRD54 PTN FABP2 TP53I3 MAP2K1 DGKA NRP2 KLK3 RRM2B EGF CLIC5 TRIM26 AFP AGBL2 PRR4 HRC GFER LRG1 ZFYVE19 IL20 CTF1 NAP1L4 ARHGEF5 ATP2B4 ADH1B BRD2 CEACAM5 ACYP1 RGS8 DDAH1 ST6GAL1 CFC1 SPOCK1 GCG DCXR THY1 PPP2R5A SNCA CMIP CD164L2 MFAP4 CCL27 CEACAM19 TSPAN1 LPP TMEM25 ORM1 CD99 RARRES1 IL15RA CEACAM1 PAIP2B CXCL17 CLEC3B LRP2 AIF1 PDZD2 DMD CD58 SCGB3A1 EPGN MORN4 ENTPD6 COX5B HAVCR1 NUCB2 DAAM1 RRM2 RRAS RGCC PQBP1 HHEX ITM2A EGFL7 CLEC11A TNFAIP2 MAEA TNFRSF4 RAB27B VPS53 PBK SCRN1 ADCYAP1R1 LILRA4 AGR3 GFRA3 CSF1 ICAM4 ADGRE1 ADGRE2 GMFG GLA FEN1 TIPE2 TLR1 EIF1AX SORT1 CASP3 INHBB MYBPC2 CXCL16 PDIA4 DKK3 LRIG3 SNX18 SRC CHGA CDH17 ELAC1 FOLR1 CD80 PDGFB VWC2 NDRG1 CEACAM3 FCN1 NBN LAMA1 DHPS CCN1 LYZL2 CA1 LHPP H2AP RTN4R POLR2A CA14 CTSE XG BHMT2 TBR1 PSME2 ERP44 AMOTL2 CORO1A RWDD1 GAPDH WASL STAT5B PRKD2 BCL2L1 PTPRN2 SIGLEC1 NDST1 CSH1 GGACT FKBP7 OPHN1 RAB2B ENSA TP53BP1 ICAM2 CNTN1 ARSB AARSD1 SORBS1 STAMBP NPPC ANGPTL3 VSTM2L MYH9 GZMA CCL22 SIGLEC8 ENG FGF2 MAD1L1 BACC1 GTPBP2 WFDC12 HGFAC GNPDA1 TNFRSF10B GFRA1 RAB6B IL17C MTHFD2 SUSD2 PECAM1 SCGB3A2 CA6 IGFBP1 TIMP3 ITGAV CHMP1A CDAN1 XRCC4 CPOX NPHS2 INSL5 TLR4 FGF5 TG CDH23 SAT2 HAO1 MTIF3 PTS IL25 IGFBP3 IGSF9 CD14 CLMP NAPRT SERPINA5 IGHMBP2 FABP3 CEP170 LECT2 SEC31A HEPH SOST CA5A SUGT1 TREM2 DENND2B BGLAP SPON1 TPBGL BOLA1 FSHB GSN NPPB PTPN9 DCTN6 CAPN3 UBE2Z NECTIN1 MTDH EDF1 GAD1 SERPINB6 DDI2 NME1 VSIG10L ARFIP1 LPL CD93 IGFBP7 FGF20 PLIN3 MASP1 MST1 GIMAP7 GNPDA2 GGCT PLXNB2 IL6R MPIG6B SSC5D LCP1 NUDC PSRC1 KHK IL20RB LYSMD3 FGF6 LGALS1 PPME1 DDT HDGF MMP7 SBSN NAMPT PAM PCARE NCK2 APOB PLA2G10 LBR ARHGAP5 COPB2 SORD COCH KLK4 CEBPB CD72 SKIC2 CLEC1A OBP2B SNAP23 ALPI SOD3 LYPD1 F12 IFI30 COMP TMED4 CASP2 DUSP3 DPP10 AHNAK SOX2 NAA10 SCARF2 PNMA2 TMED1 OSMR THPO AMPD3 LRTM2 ERP29 HNMT NPR1 SPON2 SCARB1 CD207 WASF1 BSND CACNA1C COPE LPCAT2 ABL1 SULT1A1 VIM CDH3 IZUMO1 CSPG4 CD6 BNIP2 LRRFIP1 HTRA2 CREB3 ASGR1 GALNT5 TDO2 SPTBN2 IMPA1 IFNL2 RANBP1 F3 KRT6C PSMD1 GAGE2A LILRB5 FKBP14 IL18 DOK1 SH3GLB2 PDGFC CHAC2 TGFBR1 EDAR GLT8D2 GADD45GIP1 ENTPD5 TF CCL2 CD3G KIAA1549 EDNRB REEP4 STOML2 PKD2 GZMH EIF5A SH3BGRL2 EFHD1 DYNC1H1 CASP8 PRR5 CLSTN2 FDX2 MYL11 TIGIT AP1G2 IGDCC3 CACYBP BLOC1S3 TACSTD2 CD48 MAP2 GFRA2 VCAN BRME1 GLYR1 VSTM1 EDDM3B NID2 RAB3GAP1 PM20D1 SMC3 HS3ST3B1 NDUFA5 ADA SPRED2 PPT1 MAMDC4 RICTOR BCL7B SERPINC1 KIT MYH4 DUOX2 KLK13 PF4 CHAD ERBIN ZNF174 GYS1 ST3GAL1 ATP6V1D ATP5IF1 MDK NID1 HNRNPK PSTPIP2 DDX39A LEPR ATP6V1G1 COL3A1 CCL3 FOLR2 ATP5PO SMNDC1 MCTS1 OLFM4 ATF4 KIAA1549L EIF4EBP1 HK2 BCAM CTRB1 MTPN GIMAP8 LARP1 FLT4 HIF1A NOS3 PRSS8 CRTAM TGFBR3 CYP24A1 FAM171B RCOR1 KRT14 BRD3 CALCA SLITRK6 ACSL1 CDKL5 TAFA5 TOP1 RFC4 KLK15 TIMP4 SMPD1 KLK12 NUDT2 IKZF2 TNF GMPR CEP152 MEGF10 ECM1 PLA2G2A TOMM20 IL20RA TOP2B DNAJB1 FOXO3 CD63 TNFSF9 KIR3DL2 CRYM BMP10 RTBDN SFRP1 SNAPIN IFNLR1 CLEC4M SCRIB CFHR2 CRYBB2 TRIAP1 FMR1 DNAJC6 OSBPL2 CLEC1B INPP5D KIAA0319 KIRREL2 PCDHB15 OGN SERPINA3 ANKRA2 C1QTNF6 SCARA5 CXADR REN S100A13 GAD2 LMOD2 SEPTIN3 DKK1 AFAP1 KIR2DL3 NUDT10 VWF TP73 TXNDC5 SPRING1 KYAT1 GPD1 GAMT SIRT2 AP3S2 HEPACAM2 IL24 NCAM2 ACP5 TACC3 IL16 METAP1D IL13RA1 DPP7 UROD LTB SMAD5 CPPED1 BPIFB1 MORC3 DDA1 JAM3 NHERF1 ADH4 PLPBP PNLIP MANSC1 PSMC3 GSR SUSD1 EPCAM FCRL6 AXIN1 STC2 LRRC38 F11 GPRC5C SERPINA12 MUC13 NIT1 CDH15 M6PR PLCB1 JPT2 DNAJC9 TST FGFR2 SFTPA2 CWC15 SIGLEC10 HJV MYOC VMO1 SMTN CEP20 RAB6A STIP1 OXCT1 STK24 C19orf12 ARB2A ESM1 IL1R1 OMD SSH3 ACAA1 DNLZ PTPRK PPIF LILRB1 NMI ERBB2 CIAPIN1 ELAVL4 MN1 CYTH3 CXCL13 PPP3R1 AAMDC CPXM1 CCL19 CD274 CEBPA ADAMTS4 CARHSP1 RBFOX3 KAZALD1 CCL28 ATG16L1 MZT1 CRKL ANXA10 LMOD1 CORO6 CCN5 DNAJA2 CDHR2 SUOX SNX2 MAP2K6 FGF9 RASA1 C3 UBE2B FES MYO9B IL21R MORF4L2 ART3 PLTP NUDT5 PRKAR1A PCBP2 CD300C PSPN KCNC4 NT5C DEFB116 MCFD2 ATF2 IGF2BP3 GAST RBP5 GABRA4 NFKB1 FCER2 TGM2 SAMD9L DCUN1D2 TBC1D23 PROS1 IL36R FBLN2 METAP2 PGF CRISP3 ANGPTL4 FUCA1 CD38 WNT9A SULT2A1 PDIA5 CES3 MANEAL NOMO1 GBP1 ERI1 DNAJB8 DNPEP HGF ENAH GC WASHC3 CCL24 CIRBP PLXNB3 RNASE4 NCLN DCTD SFRP4 MUC16 DBNL CASC3 ARID3A NTF3 GOT1 CA12 CHMP6 IL31 AKR7L MGMT ZBTB17 PPIE WASF3 ISM1 LDLRAP1 AMN AGRP UBQLN3 PECR CRTAP SDCCAG8 PDLIM7 CNTNAP2 ST8SIA1 FZD8 TXNDC9 NEDD4L C9orf40 XIAP PROCR MRPL28 IDS TRIM25 PON2 TCOF1 FCRL2 TMSB10 NFASC RANGAP1 GGT5 PAXX C1QBP LSM8 HDAC8 MITD1 NADK PSAPL1 PRKRA CLSTN3 NHLRC3 AIFM1 CSRP3 UFD1 INSR EFNB2 MARS1 BCL2L15 SYTL4 TMED8 CPM DSCAM GTF2IRD1 MYDGF VEGFA CHRM1 KIFBP PRKAB1 IFNGR2 DNM3 BRAP GHRL UROS PDGFRB IL31RA IL13RA2 TRIM58 IL17RA TXNL1 MYH7B RAB37 RARRES2 RHOC KLRF1 MYO6 TGFBR2 VAT1 TJP3 HBQ1 NECTIN4 CNP KLRK1 IL17RB MOCS2 CCL16 ADD1 CRH ADAMTS13 OMP VSIG2 FGFR4 CREG1 PODXL2 TNN MMP13 CASQ2 GIP PXDNL IDO1 FUT8 GMPR2 FSTL3 CRYBB1 GIT1 SLIT2 CXCL12 IL22 BMP4 MYL3 RPA2 ITGA6 REXO2 IL7 TMPRSS11D APOM NRXN3 PCYT2 BRSK2 PENK DPT FADD A1BG SPINK6 GLRX5 TRIM21 KYNU MCAM IL12RB1 ANGPT2 PPP1R2 CDHR5 LETM1 BCAN DARS1 CTHRC1 HLA-E GSTT2B CFHR5 ATXN3 CCL17 TPP1 SRPK2 ITGB1BP2 MXRA8 BST2 SPRR3 PILRA SCN3A CAPS CCER2 OTOA PRKAG3 EIF2AK2 RILPL2 CC2D1A MMP10 OPLAH IL7R APOD SHD KLB SERPIND1 TTF2 TPSG1 OTUD7B PFKFB2 MRPL58 GRHPR HTR1A SPINT1 PNMA1 SCP2 APLP1 DPEP2 JUN NFKBIE TIMM10 CTLA4 ITGB1 LTBP2 ELN EGFR ZNRF4 LRRC37A2 FLT1 PDCD1 FGF7 LILRA2 ADGRF5 TSPAN8 CBS KLRB1 MAP3K5 CLSPN PLA2G7 B4GAT1 HMGCL PARD3 KLK7 CRTAC1 ANGPTL2 ISLR2 RGL2 AK2 PLB1 APOF ACE2 COX6B1 CASP1 TREML1 ADA2 EFEMP1 SCAMP3 CST7 GRIK2 SELPLG ILKAP SERPINA6 DNAJA1 TNFSF8 SMOC1 LCN2 GM2A BOC RTN4IP1 CRX SERPINF2 DLL1 FST PMM2 BECN1 SLC13A1 CLPS MELTF AIF1L REST HSP90B1 DDHD2 UMOD SERPING1 GZMB LGMN MAVS PLA2G15 SMARCA2 KDM3A ATP1B4 CEMIP2 CACNA1H TBC1D17 GAS6 PRELP BCAT1 CADPS IL1R2 LAMA4 GPNMB PAFAH1B3 TADA3 SIGLEC6 FMNL1 NTF4 APEX1 MESD IFT20 GPR101 TDP1 PON1 NT5E EIF2S2 CSNK1D RAB39B SRP14 PGD STX7 DEFB118 CGREF1 SDC1 CCT5 DSG4 CACNB1 CD2AP CSNK2A1 COMMD9 DAND5 PDCL2 ESYT2 DUT DTD1 SCN3B DKKL1 KLK10 ANKMY2 MYOM3 FABP5 VWA5A TNFRSF13C ALDH1A1 LZTFL1 PACS2 NUMB SSNA1 FOXJ3 CPTP MSR1 LRP2BP MEP1B IGF2R TBCA GATD3 CNTN3 PTTG1 SIGLEC5 CDH6 RNF5 CNTN5 NACC1 DBN1 ATG4A CRACR2A CCL8 EPHB4 RIGI NCR1 DPY30 ITIH5 GOPC BLMH EPB41L5 PKLR PALM HMGCS1 IL36G PTPRF HNRNPUL1 GIGYF2 FRZB CETN3 L3HYPDH ASPSCR1 CAMKK1 SLURP1 FGFBP3 CSF2RA VSNL1 BPIFA2 TP53INP1 ASAH2 IFNW1 FGFBP2 SIRT1 ADAM23 SOD1 SLAMF7 NOTCH2 PMVK CEP164 TSPYL1 TCL1B GART RAB11FIP3 SNU13 NCF2 PREB SEMA6C TNFSF10 EPHA10 SAXO6 EREG TRPV3 PMS1 FAM171A2 DAG1 GPC5 CRHR1 IMMT ACRBP CTSF ENO2 NAGA NDUFB7 LAG3 CPVL LMNB2 CNST ECSCR LRRC25 DCDC2C IKBKG USO1 NEXN CTNNA1 PLXDC2 KLRD1 DRG2 AKR1B10 PAMR1 SRPX KHDC3L NPM1 BAG6 LAIR2 TMEM106A ANGPTL1 NCS1 GSTA3 NSFL1C ODAM STAB2 SUSD5 MPO FSTL1 POMC CDC42BPB IL2RB FKBP1B APOA2 GPKOW ADGRD1 SERPINA11 CD33 AKT1S1 SERPINB5 BCR ACADSB UBXN1 CA8 SPESP1 NEK7 HS6ST2 IMPG1 HSD11B1 IDUA TPM3 PLAT GJA8 IRAK4 IMPACT NPL ARHGEF12 TNR COL15A1 PDLIM5 WFIKKN1 MAGED1 C1RL TMOD4 AHCY MED18 NLGN2 GKN1 FOLR3 ZNF830 SIGLEC15 VEGFD KRT17 RILP UNC5D SNAP29 GPHA2 STC1 SNX9 GPC1 LY6D ITGA5 KLHL41 BSG TWF2 LILRB4 CD74 IL12RB2 IGSF3 FTCD FOLH1 SLC12A2 LY96 PDIA3 SERPINE2 CHCHD10 PDCD1LG2 MYL1 C6orf58 RNASE6 CINP AGER BTC GASK1A USP25 TMEM132A ARTN CCL18 TYRP1 LRFN2 BAMBI DSC2 SPART THRAP3 ARHGAP30 SWAP70 RELB MYCBP2 MMP12 NDUFS6 CR1 NIT2 DCTPP1 RPS10 ISM2 GATA3 NXPH3 WARS1 COL4A1 SELENOP NCAM1 RPL14 FLRT2 FGF19 CALCB GRIN2B TNFRSF11B TPRKB FRMD7 DIABLO POF1B PRKCQ RSPO1 ART5 IGSF21 ACOT13 KRT18 PGR TNFSF12 AP3B1 CDH5 HIP1 FOSB BABAM1 PPCDC PKD1 LCAT ACRV1 L1CAM CASP7 SMPDL3B CD36 SCPEP1 NUP50 SERPINA1 REPS1 DSG2 TYMP HMOX1 ABHD14B CLNS1A RP2 CRNN SLC28A1 SIGLEC9 CPQ HDAC9 SLMAP SCN2A ITGB7 AHSG CEP85 METAP1 GPR158 TPD52L2 PNPT1 ZNRD2 TSPAN15 TEF SERPINI2 HCLS1 BCL2 LAMTOR5 PITHD1 CA11 ATRN RTKN2 SKAP2 JMJD1C INSL3 IL22RA1 PPM1A PCBD1 CDH2 GPR15LG CD109 ESPL1 THOP1 AGXT TARS1 CNGB3 PROK1 CNPY2 VSTM2B TNFRSF21 CTSB HPCAL1 PEAR1 FURIN REG3G BRK1 NOTCH3 PTGES2 GLP1R GFOD2 NFU1 STX6 SNCG MRPS16 DOK2 F10 PTGR1 CLEC4A PPP1R14D GUSB SORCS2 NT5C1A ARHGAP1 RYR1 LGALS9 RBP1 PCNA NPTN CCL14 LAP3 ATP6V1G2 BTLA LTA RALB SMAD2 EIF4E CKB BAG4 F11R KCTD5 CYB5R2 VASP GLI2 CLEC14A CD1C TNFRSF12A FCGR2B GCNT1 RAB44 ACVRL1 LAT2 VIPR1 CRELD1 SLC27A4 LIPF FIS1 QDPR SHC1 YY1 SMS IL1RAP AMIGO2 ASRGL1 LHB PIK3IP1 MPHOSPH8 TNFRSF14 WIF1 PIK3AP1 CHLSN PRC1 TBL1X SEMA4D SPRY2 DLG4 CSF3 NUDT16 CREBZF RELT MYOM1 NGFR SYT1 SMAD1 SCGB2A2 C1QA RAB33A DLK1 CTSH CXCL6 ECI2 CXCL3 ZCCHC8 HPSE BGN TTR LPO CAMSAP1 SIAE DTYMK TNFRSF13B ARL2BP CX3CL1 RAP1A PZP CST6 ATP1B1 KLRC1 TNFRSF8 PHLDB2 ITGA11 MERTK RECK TIMP2 STX3 BCAT2 CCS ATP1B2 VTA1 FAM13A CLIP2 SLITRK2 MOG FABP9 ERC2 GLB1 NAAA CDC27 CRIP2 TNFSF13 MBL2 C2CD2L PLA2G1B SLITRK1 ITGBL1 PALM2AKAP2 RUVBL1 NXPH1 KLF4 C1QTNF1 TPK1 CASP10 CD226 CANT1 BTN1A1 EEF1D ASAH1 TSPAN7 GCHFR FCGR3B KCNIP4 SEPTIN9 IL10RA WDR46 PDAP1 FAP VASN CAPG RAD51 TSLP CYTL1 S100A12 CHRDL2 KIF20B PDE4D ENOPH1 DUSP29 DCUN1D1 JAM2 CD40LG CD84 MCEE DPP4 CCL20 GP2 FGF21 S100G ERMAP KRT19 NCAN TGFA CD300A RBP7 DNAJB14 COL9A1 NARS1 HSPB1 EPHB6 MME LRPAP1 LEO1 PRKAR2A CNTNAP4 VTCN1 LTBR LRIG1 SEZ6 NUB1 CGN BNIP3L SCGN MRPL46 IGBP1 INPP1 F7 THBD PIBF1 CASP9 CR2 FGF23 SLC39A5 OMG CCL5 FAM3C FUS FXN GH2 IGSF8 CRLF1 YOD1 TTN FKBP4 VGF IGDCC4 CD99L2 EPHA2 NRTN COMT SNX5 FCRL1 ENPP2 STK4 CLEC2L RNASE10 IL2 NBL1 BDNF LGALS4 FABP4 MATN2 RALY CLEC10A AFM UPK3A EPHA1 TRAF3IP2 DCBLD2 CD300LF EXTL1 PXN MZB1 TNFAIP8 FGF12 GHR MAP1LC3A RLN1 SCT APRT FABP1 GNAS IPCEF1 STX5 VPS37A ECHS1 MLN DIPK1C GUK1 TINAGL1 PDCD5 ERVV-1 PRSS53 FNDC1 TBCB ARHGAP25 PSMD5 NFYA LACRT CXCL8 LMNB1 IL17F ACTN2 EDN1 ARG2 MEP1A CELSR2 GOLGA3 STX8 KEL ERCC1 PHACTR2 LATS1 NENF LAMP3 MFAP3 MILR1 ZBP1 MFAP3L DCC ITPRIP DTX3 GUCY2C TXLNA ST13 PDXDC1 CDON MTUS1 ENDOU DKK4 AHSA1 EIF4B NFIC SPARC OGFR SNED1 NFE2 PRDX1 MFAP5 GSAP WFDC1 PBLD SEPTIN8 RBKS CXCL14 CRIM1 ALDH3A1 SUMF2 GLO1 FHIP2A TPMT NFATC3 ECHDC3 IGF1R APP PROC ULBP2 PAK4 IDI2 MAPK13 DLGAP5 MAG FN1 CNTN2 SIT1 CRIPTO SIL1 CLINT1 VWA1 PCDH12 PNLIPRP2 ACAN DFFA COQ7 HAVCR2 NRCAM SEMA3F SHH FNTA CD5L KRT5 EPPK1 TDRKH THTPA ATOX1 CKAP4 NMRK2 CD209 DRAXIN CEACAM18 BACH1 PSMG4 IL10RB GID8 CD27 ADAMTS16 CABP2 PSMA1 AGRN IGLON5 SNRPB2 LILRA6 TXK COL5A1 TNXB TK1 FDX1 SYNGAP1 TIE1 ACE PHYKPL SHBG ADAMTSL4 PGM2 FHIT HLA-A DPP6 NRN1 ARHGEF1 LSP1 RIPK4 TIGAR CDH4 CCL13 CCNE1 GIPR S100A4 PRAME TRAF3 AMFR SERPINH1 CLEC12A LTO1 PSIP1 FKBP5 EGLN1 FBN2 EXOSC10 MSRA CD276 PRAP1 S100A14 CCN4 SMPDL3A TMPRSS15 NFX1 GBP4 ARSA STX1B ABCA2 CCL4 CFHR4 SLC34A3 ATXN2L ATP6AP2 AMBP NELL2 MRC1 FABP6 ROBO1 PVALB DNER ITGB5 IL2RG TXNRD1 GNGT1 AMIGO1 CDC26 SCN2B CLUL1 GUCA2A PRG3 GDF2 MEPE NAGK LRP1 FCRL3 TLR3 QSOX1 MET NECAP2 MSLN CDSN RASGRF1 SFTPA1 SNX15 EHBP1 REG4 CA7 TNFRSF10A POSTN PYY GALNT3 ELOB GIPC3 RBM25 DDX53 SHISA5 VASH1 INPPL1 SERPINA9 SCLY BEX3 FGA DNPH1 CD8A C9 NXPE4 SELL CA13 CNDP1 BPIFB2 CD300E F13B CXCL10 AKT2 NLGN1 CHGB IQGAP2 SPINK8 UNG UBE2L6 EFCAB14 TNFRSF19 DPEP1 VSIG4 ARNT PTPRZ1 DGKZ P4HB CD46 KIRREL1 HS1BP3 PRTN3 GBP2 KLK8 TAB2 OPTC AKR1C4 TCL1A UXS1 PTPRH SDHB SPINK5 LRCH4 CAT B3GAT3 TIA1 TBCC TPR IGFBP2 ATRAID SCIN PSMG3 LYPLA2 NMNAT1 PTPN6 DOCK9 ROBO4 IL9 CFD IGFL4 ATP1B3 GNE VIT CDC25A ADRA2A AHNAK2 PLAU TCN2 PLXDC1 IL4 PDGFA ID4 PGLYRP4 SNAP25 BMPER TPSAB1 MRPL52 LRRN1 FAS TNFRSF11A DCTN2 CBX2 LSM1 IL18RAP COLEC12 RET LYPD8 NEB EIF4G1 TNNI3 RBP2 HEBP1 RAC3 BIN2 CD248 IGFBP6 HSD17B3 ACP6 DDX25 PPP1CC LYVE1 MAP1LC3B2 FCRLB ADAM9 GRK5 RANBP2 PTH OSTN SEZ6L SIRT5 APOL1 KLK11 CALCOCO2 NOP56 CTSV LAMP2 PI16 CSPG5 CPE PRG2 AZU1 TANK TRIM40 MUCL3 ALCAM ASGR2 ENTR1 OTUD6B VSIG10 PDZK1 CPA4 BIRC2 MAPRE3 KRT8 LYPD3 S100P MANF APPL2 HAGH DYNLT3 IL3RA MSTN PLCB2 NPY DECR1 CD3D SOWAHA PHLDB1 GHRHR DNMBP GSTM4 GOLM2 SESTD1 PMCH ARMCX2 TREML2 NPTXR SPINK4 LACTB2 CXCL9 TGFB2 LGALS8 DYNLT1 SEMA4C SART1 CD5 SEZ6L2 NOS2 NPHS1 PRTG ZBTB16 NGF ECE1 CRADD WAS CBLN4 AP2B1 APOA4 GORASP2 DCLRE1C NGRN ANXA2 GFAP STAT2 IL13 SHMT1 TMPRSS11B MMP15 RABEPK ITPA RABGAP1L CHL1 LYAR USP8 ARF6 DIPK2B HPGDS LAMP1 ENOX2 GGA1 KIAA2013 S100A16 IL5RA PCSK9 HDDC2 TNFRSF9 CCN2 FAM3B MECR TMED10 MEGF11 LTBP3 GFRAL DNAJB2 FLT3 LONP1 OSCAR NECTIN2 ROR1 ZP4 BTN2A1 CEACAM8 ADAMTS15

Column: mbio.01700-25-s0007.csv--Unnamed_4
Genes (298): HNRNPR DEFA1 VNN2 FBP2 LMNA GTF2E2 FPR2 TUBB2A RPSA SGPL1 MGST2 PARP1 SERPINA3 PLEK TNXB AHSG PRKAR2A RPL7 RPL23 SRP54 QSOX1 DIAPH1 FKBP10 ICAM3 AP5B1 MAGOHB RBP4 RPS17 NONO TARM1 EIF1 STX11 TPSAB1 RPS14 SIRPA DBI FABP4 GAPDH LGALS9B CTSK RBM3 CFL1 COL4A1 DDX1 FLNB SCAMP2 CSTB RSL1D1 RPS5 SLC2A3 CCL20 NUCLEOLIN ERLIN2 CYSTM1 CD163 RPS15A ATP8A1 CPA3 DEFA4 LGMN RHOA CRACR2A KRT2 GLUD1 PRXL2A ATP5MJ STAG1 RPL6 FARSB RPS3A RPS13 RAP1A EPB41L2 HDLBP DPYSL2 CYP27A1 RPL26 MAP4K4 EGLN3 PLXNC1 EIF3D DPYSL3 GLG1 GPD1 FBL SH3GLB2 GC SOD1 SPARC RPS2 RPS16 FUBP1 PAM NRM DCD RCN1 RPL22 CCN5 NAPA RECQL MOB1B RPS11 ERH PFDN2 CTSD LSM4 AP3D1 SNX9 NIBAN1 MZB1 PTGES3 AKR1A1 RPS15 RPS10 RTN1 PPT1 CYB5R1 CDC42 RPL27 PSMD13 PRG4 IGF2R NARS1 TBCE NDUFV1 IFI30 APOB OAS3 SARS1 APMAP ALCAM TPM1 MRC2 RPS4X MGAM SERPINH1 USE1 COL1A1 G3BP1 MT2A LBR RFT1 MYADM SIGLEC9 PIK3AP1 PLTP TUBA1C CYBA AP3M1 TPM4 NAIP DHRS7 RPS18 AP3B1 GCN1 BROX CMA1 CORO1C PDLIM7 GLYR1 LUC7L3 ACTA2 GPR84 FPR1 RPL10 PCYOX1L GSN FCN1 UGP2 FARSA FLOT2 DKC1 CD53 GLUL NOP56 CARD19 LRRC59 RPL30 ARHGAP18 CD68 CYCS ANXA1 ACOT9 FLOT1 SERPINB6 THY1 PYCR2 SNRPE RPL9 P3H1 SNU13 EEF1D RP2 CD36 FAM50A IGF2 TMTC3 TPI1 SH3BGRL RPL7A BRI3BP RPL10A LMF1 RPS3 LARS1 HYDIN ACP5 DAB2 RPL5 MYO1C TRAPPC10 RNASEL DSTN RPL12 TAGLN PSAT1 TF TFRC SEC24D FABP5 RPL18A GNA14 LRPAP1 CALML3 PUF60 TPM2 RACK1 FBN1 APOH TST WDR44 PTMS PCBP1 LGALS1 CTSS COMT SRP9 SERPINA4 SEMA4B ACO2 KCMF1 NPC2 TXNDC5 SLPI EHD2 KRT36 CHP1 PTPN22 DRAP1 GATD1 ACAA2 OTUB1 ANXA3 LAP3 GLIPR2 YWHAH PRG2 ANKRD22 EIF5 CHI3L1 LBP S100P HNRNPA1 STOM SRPRA CKB DRG2 TMEM14C COX6B1 CALU DDX5 RNF141 GRN EEF1G SUPT4H1 OGDH TGM3 AOC3 RPS27 ALB CTSB EEF2 MIF EIF3I UBXN6 YWHAQ ASPH NDUFA12 MAVS UEVLD RPS28 FTL HLA-DPA1 BID ANP32B RPS12 PRR12 MICOS13

Column: mbio.01700-25-s0008.csv--Unnamed_2
Genes (40): THY1 TPSAB1 P3H1 PRR12 EHD2 FABP5 DAB2 EPB41L2 CKB FLNB RPL9 ACP5 LRRC59 RPS18 SEPTIN11 PTMS MYO1C CTSK CYCS RPL5 CYP27A1 RPS21 HDLBP SPARC SGPL1 COMT RPS5 DPYSL3 PRKAR2A CYB5R1 RPS12 MZB1 TPM2 RPL12 RPS10 TFRC TPM1 RPS3A ECHS1 CD36

Column: mbio.01700-25-s0009.csv--Unnamed_2
Genes (30): SERPINI2 PDGFC PPP1R9B TSPAN1 SCGN INHBB PSRC1 RRM2B LYPD1 IL20RB MYOM3 CRLF1 SSH3 M6PR ACE2 C19orf12 PRKAB1 PAK4 DHPS ZFYVE19 ARNT GFRA2 UBE2L6 EDNRB TAB2 CRTAP TXNDC9 SLITRK2 CSF2RA CD36
